Paper: PMC9197211
Gene lists read by software from the paper's tables and supplementary files (Rummagene). Names were converted to human gene symbols, whatever the organism studied; row order is not kept.

Column: fcvm-09-900428.nxml--Unnamed_0
Caption: compared to normal heart (logFC > 1 and p < 0.05, Figure 1B and **Table 1**)  LogFC and value of p of heparan sulfate proteoglycans (HSPGs), cardiac fibrosis, and heart failure indexesSDC1SDC2SDC3SDC4GPC1GPC2GPC3GPC4GPC5GPC6HSPG2ARGNCOL18A1COL1A1COL1A2COL3A1NPPANPPB
Genes (17): SDC2 HSPG2 NPPA NPPB SDC4 GPC6 GPC5 GPC1 GPC3 SDC3 COL3A1 COL18A1 COL1A1 GPC4 SDC1 GPC2 COL1A2
